Paper: PMC11118919
Gene lists read by software from the paper's tables and supplementary files (Rummagene). Names were converted to human gene symbols, whatever the organism studied; row order is not kept.

Column: brainsci-14-00507.nxml-Table_2-Yeo_7
Genes (5): SLC40A1, SRI, SYNM, TNIP1, VTN
